Source: Rummagene, which extracts columns of genes from supplementary tables. Genes are given as human symbols even where the study used another organism, and not in the table's order.

Genes (8): ASPM, CDK5RAP2, CEP135, CEP152, CPAP, MCPH1, STIL, WDR62
Column: ijcn-7-023.nxml--Locus
Caption: (17), STIL/SIL at MCPH7 (18), CEP135 at MCPH8(19), and CEP152 at MCPH9 (14, 20) (**Table 1**)  A Review of The Previous Studies On Loci For Autosomal Recessive Primary MicrocephalyMicrocephalinWDR62CDK5RAP2CASC5ASPMCENPJSTILCEP135CEP152

Genes (8): ASPM, CDK5RAP2, CEP135, CEP152, CPAP, KNL1, STIL, WDR62
Column: ijcn-7-023.nxml--Gene

Paper: PMC3943041
